Gene lists read by software from the paper's tables and supplementary files (Rummagene). Names were converted to human gene symbols, whatever the organism studied; row order is not kept.

Genes (12): HOXA7 HOXB2 HOXA4 MAFB MYH11 HOXC8 HOXA2 HOXB4 CNN1 HOXB7 FOXC2 HOXB8
Column: bmb-58-4-175-supple.pdf-2-Gene_Symbol

Paper: PMC12041926
